Gene lists read by software from the paper's tables and supplementary files (Rummagene). Names were converted to human gene symbols, whatever the organism studied; row order is not kept.

Genes (6): PFKM, PFKL, GPI, PFKFB2, LDHA, HK1
Column: v1.xml-Table_1-Target

Paper: PMC7584383
